Paper: PMC12719274
Gene lists read by software from the paper's tables and supplementary files (Rummagene). Names were converted to human gene symbols, whatever the organism studied; row order is not kept.

Column: DataSheet2.docx-0-Gene
Genes (25): ACTB, CD163, CD209, CD80, CD86, FZD1, FZD10, FZD2, FZD3, FZD4, FZD5, FZD6, FZD7, FZD8, FZD9, IL10, LGR4, LGR5, LRP5, LRP6, MRC1, RSPO1, RSPO2, RSPO3, RSPO4
